Paper: PMC3919583
Gene lists read by software from the paper's tables and supplementary files (Rummagene). Names were converted to human gene symbols, whatever the organism studied; row order is not kept.

Column: gkt1134.nxml--Unnamed_0
Caption: complexes from HEK293 cells. Proteins coimmunoprecipitated with the HDACs were identified by mass spectrometry. **Table 1**  Proteins associated with exogenous wild-type or mutated (3S/A) HDAC2, and with endogenous HDAC1 and HDAC2Anti-HDAC1 IPHDAC1, 2RBBP4, 6, 7MTA1, 2, 3SIN3ACHD3, 4MBD2RCOR1KDM1ASRSF1, 4, 6, 7, 11, 12HNRNPA2/B1, H, K, L, M, Q, URBMXPTBP1SNRNP200SNRNP40SNRPB2SNRPD1SNRPD3SNRPEPRPF4B, 6, 8, 19RBM22, 25, 39SF3B1,3
Genes (12): PTBP1, SNRNP40, SNRPB2, SNRPD1, SNRNP200, SFPQ, KDM1A, SIN3A, SNRPE, SNRPD3, RBMX, RCOR1

Column: gkt1134.nxml--Flp-In_293_expressing_HDAC2-WT-V5
Genes (9): SNRPB2, SFPQ, RBMX, SNRNP40, PTBP1, SNRPD1, SNRNP200, SNRPD3, SNRPE

Column: gkt1134.nxml--Flp-In_293_expressing_HDAC2-3S_A-V5
Genes (12): KDM1A, SF3B2, SNRPD1, RCOR1, RBMX, SNRPD3, PTBP1, SIN3A, SNRPE, SNRNP40, SNRPB2, SNRNP200

Column: gkt1134.nxml--HEK293
Genes (12): SNRNP200, MBD2, SNRNP40, SNRPD3, SNRPE, SNRPD1, RBMX, SIN3A, KDM1A, PTBP1, SNRPB2, RCOR1
